Paper: PMC9514137
Gene lists read by software from the paper's tables and supplementary files (Rummagene). Names were converted to human gene symbols, whatever the organism studied; row order is not kept.

Column: as9-3-e167-s004.xlsx-All_SOMAscan_Proteins-A2M
Genes (1250): ABL1 ABL2 ACAN ACE2 ACP1 ACP5 ACVR1B ACVRL1 ACY1 ADAM12 ADAM9 ADAMTS1 ADAMTS13 ADAMTS15 ADAMTS4 ADAMTS5 ADCYAP1 ADGRE2 ADGRG5 ADIPOQ ADM ADSL AFM AFP AGER AGR2 AGRP AGT AHSG AIF1 AIMP1 AIP AK1 AKR1A1 AKR7A2 AKT1 AKT2 ALB ALCAM ALDOA AMH AMIGO2 AMN ANG ANGPT1 ANGPT2 ANGPT4 ANGPTL3 ANGPTL4 ANK2 ANP32B ANXA1 ANXA2 ANXA5 ANXA6 APCS APOA1 APOB APOD APOE APOL1 APOM APP AREG ARG1 ARID3A ARPP19 ARSA ARSB ARTN ASAH2 ASGR1 ATP5F1B ATP5PO AURKA AURKB AZU1 B2M BAD BCAM BCAN BCAR3 BCL2 BCL2A1 BCL2L1 BCL2L2 BCL6 BDNF BGLAP BGN BID BIRC3 BIRC5 BIRC7 BMP1 BMP10 BMP6 BMP7 BMPER BMPR1A BMPR2 BMX BOC BPI BRF1 BSG BST1 BTC BTK C1QA C1QBP C1R C2 C3 C4A C4B C5 C6 C7 C8A C9 CA1 CA10 CA13 CA2 CA3 CA4 CA6 CA7 CA9 CADM1 CADM3 CALR CAMK1 CAMK1D CAMK2A CAMK2B CAMK2D CAMKK1 CAPG CAPN1 CASP10 CASP2 CASP3 CAST CAT CBX5 CCDC80 CCL1 CCL11 CCL13 CCL14 CCL15 CCL16 CCL17 CCL18 CCL19 CCL2 CCL20 CCL21 CCL22 CCL23 CCL24 CCL25 CCL26 CCL27 CCL28 CCL3 CCL3L1 CCL4L1 CCL5 CCL7 CCL8 CCN2 CCN4 CCN6 CCNB1 CD109 CD163 CD177 CD200 CD200R1 CD207 CD209 CD22 CD226 CD244 CD27 CD274 CD300C CD33 CD36 CD38 CD4 CD40LG CD47 CD48 CD55 CD59 CD5L CD63 CD70 CD80 CD83 CD84 CD86 CD93 CDC37 CDC42BPB CDH1 CDH12 CDH15 CDH2 CDH3 CDH5 CDH6 CDK2 CDK5 CDK8 CDKN1B CDNF CDON CEBPB CFB CFC1 CFD CFH CFHR5 CFI CFL1 CFP CHEK1 CHEK2 CHGA CHI3L1 CHIT1 CHKB CHL1 CHRDL1 CHST15 CHST2 CHST6 CKAP2 CKB CKM CLC CLEC11A CLEC1B CLEC4M CLEC7A CLIC1 CLU CMA1 CMPK1 CNDP1 CNDP2 CNTF CNTFR CNTN1 CNTN2 CNTN4 CNTN5 COL18A1 COL23A1 COL8A1 COLEC11 COLEC12 COMMD7 COTL1 CPB2 CPE CPNE1 CRELD1 CRIPTO CRISP3 CRK CRLF1 CRLF2 CRP CRTAM CRYZL1 CSF1 CSF1R CSF2 CSF3 CSF3R CSH1 CSK CSNK2A1 CSNK2A2 CSRP3 CST1 CST2 CST3 CST4 CST5 CST6 CST7 CTF1 CTLA4 CTSA CTSB CTSC CTSD CTSE CTSF CTSG CTSH CTSS CTSV CTSZ CX3CL1 CXCL1 CXCL10 CXCL11 CXCL12 CXCL13 CXCL16 CXCL3 CXCL5 CXCL6 CXCL8 CXCL9 CYCS CYP3A4 DAPK2 DBNL DCN DCTN2 DCTPP1 DDC DDR1 DDR2 DDX19B DHH DIABLO DKK1 DKK3 DKK4 DKKL1 DLL1 DLL4 DNAJB1 DNAJC19 DPP7 DPT DSC2 DSC3 DSCAM DSG1 DUSP3 DYNLL1 DYNLRB1 DYRK3 ECE1 ECM1 EDA EDA2R EDAR EEF1B2 EFEMP1 EFNA2 EFNA3 EFNA4 EFNA5 EFNB1 EFNB2 EFNB3 EGF EGFR EHMT2 EIF4A3 EIF4EBP2 EIF4G2 EIF4H EIF5 EIF5A ELANE ENG ENO1 ENO2 ENPP7 ENTPD1 ENTPD3 ENTPD5 EPB41 EPHA1 EPHA10 EPHA2 EPHA3 EPHA5 EPHB2 EPHB4 EPHB6 EPO EPOR EPS15L1 ERAP1 ERBB2 ERBB3 ERBB4 EREG ERP29 ESAM ESD ESM1 ESR1 ETHE1 F10 F11 F2 F3 F5 F7 F9 FABP1 FABP3 FABP5 FAM107A FAM107B FAM3B FAM3D FAP FAS FASLG FCAR FCER2 FCGR1A FCGR2A FCGR2B FCGR3B FCN1 FCN2 FCN3 FCRL3 FER FETUB FGA FGF1 FGF10 FGF12 FGF16 FGF17 FGF18 FGF19 FGF2 FGF20 FGF23 FGF4 FGF5 FGF6 FGF7 FGF8 FGF9 FGFR1 FGFR2 FGFR3 FGFR4 FGG FGR FLRT1 FLRT2 FLRT3 FLT3 FLT3LG FLT4 FN1 FOLH1 FRZB FSHB FST FSTL1 FSTL3 FTCD FTH1 FUT3 FUT5 FYN GAPDH GAS1 GCG GCKR GDF11 GDF15 GDF2 GDF5 GDF9 GDI2 GDNF GFAP GFRA1 GFRA2 GFRA3 GH1 GHR GHRL GNLY GNS GOT1 GP1BA GP6 GPC2 GPC3 GPC5 GPC6 GPD1 GPI GPNMB GPT GRAP2 GRB2 GREM1 GRK2 GRN GRP GSK3A GSN GSTA3 GSTP1 GZMA GZMB GZMH H1-2 H2AC25 H2AZ1 H2BC21 H3C1 HAAO HAMP HAPLN1 HAT1 HAVCR2 HBA1 HBEGF HCK HDAC8 HDGFL2 HEMK2 HGF HGFAC HHLA2 HIBADH HIF1A HINT1 HIPK3 HJV HK1 HK2 HMGB1 HMGCR HMGN1 HMOX2 HNRNPA2B1 HNRNPAB HNRNPK HP HPGD HPX HRG HS6ST1 HSD17B1 HSD17B10 HSP90AA1 HSP90AB1 HSPA1A HSPA8 HSPB1 HSPD1 HTRA2 IBSP ICAM1 ICAM2 ICAM3 ICAM5 ICOS ICOSLG IDE IDS IDUA IFNA10 IFNA2 IFNA7 IFNAR1 IFNB1 IFNG IFNGR1 IFNGR2 IFNL1 IFNL2 IGF1 IGF1R IGF2R IGFBP1 IGFBP2 IGFBP3 IGFBP4 IGFBP5 IGFBP6 IGFBP7 IL10 IL10RA IL10RB IL11 IL12A IL12RB1 IL12RB2 IL13 IL13RA1 IL15RA IL16 IL17A IL17B IL17D IL17F IL17RA IL17RB IL17RC IL17RD IL18BP IL18R1 IL18RAP IL19 IL1A IL1B IL1R1 IL1R2 IL1RAP IL1RAPL2 IL1RN IL2 IL20 IL20RA IL22 IL22RA1 IL22RA2 IL23A IL23R IL24 IL25 IL27 IL27RA IL2RA IL2RG IL3 IL33R IL34 IL36A IL36B IL36R IL37 IL3RA IL4 IL4R IL5 IL5RA IL6 IL6R IL6ST IL7 IL7R IL9 IMPDH1 IMPDH2 ING1 INHBA INS INSR IRF1 ISG15 ISLR2 ITGA1 ITGA2B ITGAV ITIH4 JAG1 JAG2 JAK2 JAM2 JAM3 JAML JUN KAT6A KDR KEAP1 KIF23 KIR2DL4 KIR3DL2 KIR3DS1 KIRREL3 KIT KLK11 KLK12 KLK13 KLK14 KLK3 KLK4 KLK5 KLK6 KLK7 KLK8 KLKB1 KLRF1 KLRK1 KNG1 KPNA2 KPNB1 KRAS KREMEN2 KRT18 KYNU L1CAM LAG3 LAMA1 LAYN LBP LCK LCMT1 LCN2 LCORL LDHB LDLR LEP LEPR LGALS2 LGALS3 LGALS3BP LGALS4 LGALS7 LGALS8 LGALS9 LGMN LHB LIFR LILRB1 LILRB2 LIN7B LMAN2 LMNB1 LPO LRIG3 LRP1 LRP1B LRP8 LRPAP1 LRRK2 LRRTM1 LRRTM3 LSAMP LTA LTA4H LTBP4 LTBR LTF LUM LY86 LY9 LYN LYPD3 LYVE1 LYZ MAP2K1 MAP2K2 MAP2K3 MAP2K4 MAP3K7 MAPK1 MAPK11 MAPK12 MAPK13 MAPK14 MAPK3 MAPK8 MAPK9 MAPKAPK2 MAPKAPK3 MAPKAPK5 MAPT MASP1 MATK MATN2 MATN3 MB MBD4 MBL2 MCL1 MDH1 MDK MDM2 MED1 MEPE MET METAP1 METAP2 MFGE8 MFRP MIA MICA MICB MIF MMEL1 MMP1 MMP10 MMP12 MMP13 MMP14 MMP16 MMP17 MMP2 MMP3 MMP7 MMP8 MMP9 MPL MPO MRC1 MRC2 MSLN MSN MSR1 MST1 MST1R MSTN MUC1 MYBPC1 MYC NAAA NACA NAGK NAMPT NANOG NAPA NBL1 NCAM1 NCK1 NCR1 NCR2 NCR3 NEGR1 NGF NID1 NID2 NLGN4X NME1 NME2 NMT1 NOG NOTCH1 NOTCH2 NOTCH3 NPPA NPPB NR1D1 NR3C1 NRCAM NRG1 NRG4 NRP1 NRXN1 NRXN3 NSFL1C NTF3 NTF4 NTN1 NTN4 NTRK1 NTRK2 NTRK3 NUDCD3 NXPH1 OAS1 OCIAD1 OLFM4 OLR1 OMD OPCML OSM P4HB PA2G4 PAFAH1B2 PAK3 PAK5 PAK6 PAPPA PARK7 PCNA PCSK7 PCSK9 PDCD1LG2 PDE11A PDE1A PDE2A PDE3A PDE4D PDE5A PDE7A PDE9A PDGFA PDGFB PDGFC PDGFRA PDGFRB PDIA3 PDK1 PDPK1 PDXK PDXP PEBP1 PECAM1 PES1 PEX5 PF4 PFDN5 PGAM1 PGD PGF PGK1 PGLYRP1 PGM1 PI3 PIANP PIAS4 PIGR PIK3CA PIK3CG PIM1 PKM PLA2G10 PLA2G1B PLA2G2A PLA2G2E PLA2G5 PLA2G7 PLAT PLAU PLAUR PLCG1 PLG PLK1 PLXNB2 PLXNC1 POMC PON1 POR POSTN PPA1 PPBP PPIA PPIB PPID PPIE PPIF PPP3CA PPP3R1 PPY PRDX1 PRDX5 PRDX6 PRKAA1 PRKAA2 PRKACA PRKCA PRKCB PRKCD PRKCG PRKCI PRKCQ PRKCZ PRL PRLR PROC PROK1 PROS1 PRSS1 PRSS2 PRSS22 PRSS27 PRSS3 PRTN3 PSMA1 PSMA2 PSMA6 PSMD7 PSME1 PSME3 PSPN PTEN PTGS2 PTH PTHLH PTK2 PTK6 PTN PTPN1 PTPN11 PTPN2 PTPN6 PYY RAC1 RAC3 RAD51 RAN RARRES2 RASA1 RB1 RBM39 RBP4 REG1A REG4 RELT REN RET RETN RGMA RGMB RNASEH1 RNF43 ROBO2 ROBO3 ROR1 RPS27A RPS3 RPS3A RPS6KA3 RPS6KA5 RPS7 RPSA RSPO2 RSPO3 RSPO4 RTN4R RXFP1 S100A12 S100A4 S100A6 S100A7 S100A9 SAA1 SBDS SCARB2 SCARF1 SCARF2 SCGB2A1 SCT SECTM1 SELE SELL SELP SEMA3A SEMA3E SEMA5A SEMA6A SEMA6B SERPINA1 SERPINA10 SERPINA3 SERPINA4 SERPINA5 SERPINA6 SERPINA7 SERPINC1 SERPIND1 SERPINE1 SERPINE2 SERPINF1 SERPINF2 SERPING1 SET SEZ6L2 SFN SFRP1 SFTPD SGTA SH2D1A SHBG SHC1 SHH SIGLEC1 SIGLEC14 SIGLEC6 SIGLEC7 SIGLEC9 SIRPA SIRT2 SKP1 SLAMF6 SLAMF7 SLC25A18 SLITRK1 SLITRK5 SLPI SMAD2 SMAD3 SMOC1 SMPDL3A SNAP25 SNCA SNRPF SNX4 SOD1 SOD2 SOD3 SORCS2 SOST SPARC SPARCL1 SPHK1 SPHK2 SPINT1 SPINT2 SPOCK1 SPOCK2 SPON1 SPP1 SPTAN1 SRC SSRP1 SST STAB2 STAT1 STAT3 STAT6 STC1 STIP1 STK16 STK17B STUB1 STX1A SUMO3 SYNCRIP TACSTD2 TAGLN2 TBK1 TBP TEC TEK TF TFF1 TFF2 TFF3 TFPI TG TGFB1 TGFB2 TGFB3 TGFBI TGFBR2 TGFBR3 TGM3 THBS1 THBS2 THBS4 THPO TIE1 TIMP1 TIMP2 TIMP3 TK1 TKT TLR2 TLR4 TMPRSS15 TNC TNF TNFAIP6 TNFRSF10A TNFRSF10B TNFRSF10D TNFRSF11A TNFRSF11B TNFRSF12A TNFRSF13B TNFRSF13C TNFRSF14 TNFRSF17 TNFRSF18 TNFRSF19 TNFRSF1A TNFRSF1B TNFRSF21 TNFRSF4 TNFRSF6B TNFRSF8 TNFRSF9 TNFSF11 TNFSF12 TNFSF13B TNFSF14 TNFSF15 TNFSF18 TNFSF4 TNFSF8 TNFSF9 TNNI2 TNNI3 TNNT2 TOP1 TP53 TPI1 TPM1 TPM2 TPM4 TPO TPSB2 TPSG1 TPT1 TSLP TXNDC12 TYK2 TYMS TYRO3 UBB UBC UBE2G2 UBE2I UBE2L3 UBE2N UCHL1 UFC1 UFM1 ULBP1 ULBP2 ULBP3 UNC5C UNC5D USP25 VAV1 VCAM1 VEGFA VEGFC VEGFD VIP VSIR VTA1 VTN VWF WFIKKN1 WFIKKN2 WIF1 WNK3 WNT7A XCL1 XPNPEP1 XRCC6 YES1 YWHAB YWHAE YWHAQ YWHAZ ZAP70 ZNRF3

Column: as9-3-e167-s004.xlsx-MT_Dysregulated-ABL1
Genes (559): ACE2 ACP5 ACVR1B ACVRL1 ADAM12 ADAMTS1 ADAMTS13 ADAMTS15 ADGRG5 ADSL AGRP AGT AIF1 AK1 AKR7A2 ALCAM AMH AMIGO2 ANGPT1 ANGPT4 ANGPTL3 ANXA6 APOA1 APOE APOL1 APOM ARID3A ASAH2 B2M BCL2 BCL2L2 BCL6 BDNF BGLAP BIRC7 BMP1 BMP10 BMP6 BMP7 BMPER BMPR1A BMX BRF1 BSG BST1 BTK C1R C3 C5 C8A CA13 CA4 CADM1 CALR CAMK2B CAMKK1 CASP2 CCL13 CCL2 CCL20 CCL23 CCL24 CCL26 CCL3L1 CCN4 CCNB1 CD109 CD200R1 CD207 CD209 CD22 CD226 CD244 CD274 CD33 CD36 CD4 CD40LG CD47 CD55 CD63 CD70 CD86 CD93 CDC42BPB CDH1 CDH12 CDH2 CDH3 CDH5 CDK8 CDON CEBPB CFD CFHR5 CFP CHEK1 CHIT1 CHKB CHL1 CHST15 CHST2 CHST6 CLC CLEC7A CLIC1 CMA1 CNTFR CNTN4 COL23A1 COMMD7 CPB2 CPE CPNE1 CRELD1 CRISP3 CRLF2 CSK CSNK2A1 CST3 CST4 CTLA4 CTSB CTSE CTSF CTSZ CX3CL1 CXCL5 CXCL6 DBNL DCTN2 DCTPP1 DDR1 DHH DIABLO DKKL1 DNAJB1 DNAJC19 DPT DUSP3 DYNLL1 ECE1 EDA EDAR EEF1B2 EFEMP1 EFNA2 EFNB1 EFNB3 EGFR EIF4A3 EIF4EBP2 ELANE ENG ENO2 ENPP7 ENTPD3 EPB41 EPHA2 EPHB2 EPHB4 EPO EPS15L1 ERBB2 ERBB3 ESAM ESM1 ESR1 ETHE1 F10 F5 FAM107B FAP FAS FCAR FCGR1A FCGR2A FCGR3B FGF1 FGF10 FGF12 FGF18 FGF20 FGF4 FGF5 FGF6 FGF8 FGF9 FGFR3 FGG FGR FLRT1 FLRT2 FLRT3 FLT4 FRZB FST FSTL1 FUT3 FUT5 FYN GAS1 GDF5 GDF9 GDNF GFAP GFRA2 GFRA3 GHR GPC2 GPI GPNMB GREM1 GRN GZMB GZMH H1-2 H2AC25 H2AZ1 H3C1 HAMP HAT1 HBA1 HDAC8 HEMK2 HGFAC HK2 HMGB1 HMGCR HMGN1 HMOX2 HNRNPA2B1 HNRNPAB HP HPGD HRG HS6ST1 HSPA1A HTRA2 ICAM1 ICAM2 ICAM3 ICAM5 ICOS ICOSLG IDS IFNA10 IFNAR1 IFNG IFNGR1 IFNL1 IFNL2 IGF1 IGF1R IGF2R IGFBP5 IGFBP6 IL11 IL12RB1 IL12RB2 IL13 IL13RA1 IL15RA IL17D IL17RA IL17RB IL18BP IL18R1 IL19 IL1R1 IL1R2 IL1RAP IL1RAPL2 IL2 IL22RA1 IL22RA2 IL23A IL24 IL27RA IL33R IL37 IL4 IL5RA IL6R IL6ST IL7R IMPDH2 INHBA INSR ISLR2 ITGAV ITIH4 JAG2 JAML KAT6A KDR KIF23 KIR3DL2 KIR3DS1 KLK12 KLK14 KLK3 KLK4 KLKB1 KLRF1 KLRK1 KNG1 KREMEN2 L1CAM LCK LCMT1 LEPR LGALS2 LGALS4 LGALS8 LGMN LIFR LILRB1 LILRB2 LMAN2 LMNB1 LRIG3 LRPAP1 LSAMP LTA LTBR LY86 LY9 LYVE1 MAP2K4 MAP3K7 MAPK11 MAPK9 MAPKAPK3 MAPKAPK5 MAPT MASP1 MATK MATN3 MBD4 MDM2 MEPE MET METAP1 MFGE8 MFRP MIF MMP14 MMP16 MRC1 MRC2 MSN MST1R MUC1 MYC NAMPT NAPA NCAM1 NEGR1 NGF NLGN4X NME1 NOG NOTCH1 NOTCH2 NPPA NPPB NR1D1 NR3C1 NRCAM NRXN1 NTF3 NTF4 NTN4 NTRK2 NTRK3 NXPH1 OAS1 OPCML PA2G4 PAK5 PARK7 PCSK7 PDCD1LG2 PDE11A PDE2A PDE7A PDGFRA PDGFRB PDIA3 PDK1 PDPK1 PEBP1 PECAM1 PES1 PGAM1 PGD PGM1 PIANP PIM1 PKM PLA2G10 PLA2G2E PLA2G5 PLA2G7 PLAT PLAUR PLCG1 PLG PLK1 PLXNB2 PON1 POSTN PPBP PPIA PPID PPP3R1 PRDX1 PRDX6 PRKCQ PRKCZ PRLR PROC PROK1 PROS1 PSMA1 PSMA2 PSMA6 PSMD7 PSME1 PSME3 PSPN PTGS2 PTHLH PTPN1 PTPN2 PTPN6 RAC1 RAC3 RAD51 RAN RARRES2 RB1 RBM39 REG4 RELT ROBO2 ROBO3 ROR1 RPS27A RPS3 RPS3A RPS7 RSPO2 RSPO4 RTN4R S100A6 SBDS SCARB2 SCARF2 SECTM1 SELE SEMA6A SERPINA1 SERPINA10 SERPINA3 SERPINA6 SERPINE2 SERPINF2 SERPING1 SEZ6L2 SFN SFTPD SHH SIGLEC7 SKP1 SLAMF7 SLC25A18 SLITRK1 SLITRK5 SLPI SMOC1 SMPDL3A SNRPF SOD1 SOD2 SPINT1 SPOCK2 SSRP1 SST STAT1 STIP1 STUB1 STX1A SUMO3 TAGLN2 TBK1 TBP TEC TEK TF TFPI TG TGFB1 TGFB2 TGFBI TGFBR3 THBS1 THBS4 THPO TIE1 TIMP1 TIMP2 TLR2 TLR4 TMPRSS15 TNFAIP6 TNFRSF10A TNFRSF10B TNFRSF10D TNFRSF11B TNFRSF13B TNFRSF17 TNFRSF18 TNFRSF1A TNFRSF21 TNFRSF4 TNFRSF8 TNFSF11 TNFSF13B TNFSF15 TNFSF4 TNNI2 TOP1 TP53 TPM4 TPO TPT1 TSLP TYK2 TYRO3 UBE2I UBE2L3 UBE2N UCHL1 ULBP1 ULBP3 UNC5D VAV1 VEGFA VEGFC VIP VSIR WFIKKN2 XCL1 XPNPEP1 YWHAB YWHAE YWHAQ

Column: as9-3-e167-s004.xlsx-Clinical_TIC_Dysregulated-APOE
Genes (20): BMP1 C1R C5 GFAP GHR IL19 IL37 KDR KLKB1 KRAS NAMPT PCSK7 PGAM1 PPIA PTHLH SFTPD SMOC1 TF TYRO3 VEGFA

Column: as9-3-e167-s004.xlsx-INR_TIC_Dysregulated-ACP5
Genes (208): ACVR1B ADAMTS13 AFM AGRP AGT ALCAM AMH AMIGO2 APOA1 APOE APOM ASAH2 BCAM BCL2L1 BCL2L2 BCL6 BMP1 BMP6 BSG BST1 C1QA C1R C2 C3 C5 C6 C8A C9 CA4 CADM1 CCL1 CCL11 CCL19 CCL20 CCL22 CCL23 CCL3L1 CCL5 CCL8 CCNB1 CD109 CD200R1 CD209 CD27 CD36 CDH1 CDH3 CDH5 CFB CFH CFHR5 CFI CMA1 CNTF CNTN4 CNTN5 COLEC12 CPNE1 CRELD1 CRK CRP CSK CTSD CX3CL1 CXCL11 CXCL6 DBNL DCTPP1 DKK1 DKK4 DPT EDA EFNA4 EGFR ENG ENPP7 EPHA5 EPHB2 EPHB4 ERBB4 EREG ERP29 ESAM ESM1 ETHE1 F10 F3 F5 FABP5 FAM107B FAM3D FAS FGG FGR FLRT2 FUT5 GFRA2 GHR GPNMB GSN GZMA H3C1 HAVCR2 HBA1 HP HSPA1A IDS IGF1R IGFBP5 IL13RA1 IL17F IL18BP IL19 IL20RA IL22RA2 IL23A IL34 IL37 IL6R IL6ST IMPDH2 INSR KIRREL3 KLK12 KLKB1 KNG1 KPNA2 KRAS LAG3 LEP LGMN LIFR LILRB1 LILRB2 LRIG3 LRP1B LTA LTBR LY9 LYVE1 MAP2K2 MAP2K4 MAPK12 MAPK3 MFGE8 MMP12 MMP3 MMP7 NAMPT NBL1 NEGR1 NRCAM NRXN1 NTF3 NTRK3 NXPH1 OPCML OSM PCSK7 PDCD1LG2 PDE11A PDGFA PDGFB PDGFRB PDIA3 PGAM1 PGD PIANP PLAUR PPP3R1 PRKCB PROS1 PTGS2 PTHLH RAD51 RARRES2 RELT RPS27A S100A12 S100A4 SERPINA1 SERPINA10 SERPIND1 SFN SFTPD SHH SLITRK5 SLPI SMPDL3A SNRPF SPINT1 TEK TFPI TIMP2 TLR4 TNFRSF11B TNFSF11 TNFSF8 TPM2 TYRO3 UFC1 UNC5D VEGFA WFIKKN1 WFIKKN2 XPNPEP1 YWHAQ ZAP70

Column: as9-3-e167-s004.xlsx-VHA_TIC_Dysregulated-ALDOA
Genes (22): AMH APOE BMP1 C3 C5 C8A CAMK2B CCL1 CFI FAM107B FUT5 GHR GSN HBA1 HP KDR KRAS LTBR NXPH1 PIGR PROS1 SERPIND1

Column: as9-3-e167-s003.xlsx-GPL23119_platform_table_singleg-EntrezGeneSymbol
Genes (1224): A2M ABL1 ABL2 ACAN ACE2 ACP1 ACP5 ACVR1B ACVRL1 ACY1 ADAM12 ADAM9 ADAMTS1 ADAMTS13 ADAMTS15 ADAMTS4 ADAMTS5 ADCYAP1 ADGRE2 ADGRG5 ADIPOQ ADM ADSL AFM AFP AGER AGR2 AGRP AGT AHSG AIF1 AIMP1 AIP AK1 AKR1A1 AKR7A2 AKT2 ALB ALCAM ALDOA ALPL AMH AMIGO2 AMN ANG ANGPT1 ANGPT2 ANGPT4 ANGPTL3 ANGPTL4 ANK2 ANP32B ANXA1 ANXA2 ANXA5 ANXA6 APCS APOA1 APOB APOD APOE APOL1 APOM APP AREG ARG1 ARID3A ARPP19 ARSA ARSB ARTN ASAH2 ASGR1 ATP5F1B ATP5PO AURKA AURKB AZU1 B2M BAD BCAM BCAN BCAR3 BCL2 BCL2A1 BCL2L1 BCL2L2 BCL6 BDNF BGLAP BGN BID BIRC3 BIRC5 BIRC7 BMP1 BMP10 BMP6 BMP7 BMPER BMPR1A BMPR2 BMX BOC BPI BRF1 BSG BST1 BTC BTK C1QBP C1R C1S C2 C3 C5 C6 C7 C9 CA1 CA10 CA13 CA2 CA3 CA4 CA6 CA7 CA9 CADM1 CADM3 CALR CAMK1 CAMK1D CAMK2A CAMK2B CAMK2D CAMKK1 CAPG CASP10 CASP2 CASP3 CAST CAT CBX5 CCDC80 CCL1 CCL11 CCL13 CCL14 CCL15 CCL16 CCL17 CCL18 CCL19 CCL2 CCL20 CCL21 CCL22 CCL23 CCL24 CCL25 CCL26 CCL27 CCL28 CCL3 CCL3L1 CCL4L1 CCL5 CCL7 CCL8 CCN2 CCN4 CCN6 CCNB1 CD109 CD163 CD177 CD200 CD200R1 CD207 CD209 CD22 CD226 CD244 CD27 CD274 CD300C CD33 CD36 CD38 CD4 CD40LG CD47 CD48 CD55 CD59 CD5L CD63 CD70 CD80 CD83 CD84 CD86 CD93 CDC37 CDC42BPB CDH1 CDH12 CDH15 CDH2 CDH3 CDH5 CDH6 CDKN1B CDNF CDON CEBPB CFB CFC1 CFD CFH CFHR5 CFI CFL1 CFP CHEK1 CHEK2 CHGA CHI3L1 CHIT1 CHKB CHL1 CHRDL1 CHST15 CHST2 CHST6 CKAP2 CKB CKM CLC CLEC11A CLEC1B CLEC4M CLEC7A CLIC1 CLU CMA1 CMPK1 CNDP1 CNDP2 CNTF CNTFR CNTN1 CNTN2 CNTN4 CNTN5 COL18A1 COL23A1 COL8A1 COLEC11 COLEC12 COMMD7 COTL1 CPB2 CPE CPNE1 CRELD1 CRIPTO CRISP3 CRK CRLF2 CRP CRTAM CRYZL1 CSF1 CSF1R CSF2 CSF3 CSF3R CSK CSNK2A1 CSRP3 CST1 CST2 CST3 CST4 CST5 CST6 CST7 CTF1 CTLA4 CTSA CTSB CTSC CTSD CTSE CTSF CTSG CTSH CTSS CTSV CTSZ CX3CL1 CXCL1 CXCL10 CXCL11 CXCL12 CXCL13 CXCL16 CXCL5 CXCL6 CXCL8 CXCL9 CYCS CYP3A4 DAPK2 DBNL DCN DCTN2 DCTPP1 DDC DDR1 DDR2 DDX19B DHH DIABLO DKK1 DKK3 DKK4 DKKL1 DLL1 DLL4 DNAJB1 DNAJC19 DPP7 DPT DSC2 DSC3 DSCAM DSG1 DSG2 DUSP3 DYNLL1 DYNLRB1 DYRK3 ECE1 ECM1 EDA EDA2R EDAR EEF1B2 EFEMP1 EFNA2 EFNA3 EFNA4 EFNA5 EFNB1 EFNB2 EFNB3 EGF EGFR EHMT2 EIF4A3 EIF4EBP2 EIF4G2 EIF4H EIF5 EIF5A ELANE ENG ENO1 ENO2 ENPP7 ENTPD1 ENTPD3 ENTPD5 EPB41 EPHA1 EPHA10 EPHA2 EPHA3 EPHA5 EPHB2 EPHB4 EPHB6 EPO EPOR EPS15L1 ERAP1 ERBB2 ERBB3 ERBB4 EREG ERP29 ESAM ESD ESM1 ESR1 ETHE1 F10 F11 F2 F3 F5 F7 F9 FABP1 FABP3 FABP5 FAM107A FAM107B FAM3B FAM3D FAP FAS FASLG FCAR FCER2 FCGR1A FCGR2A FCGR2B FCGR3B FCN1 FCN2 FCN3 FCRL3 FER FETUB FGF1 FGF10 FGF12 FGF16 FGF17 FGF18 FGF19 FGF2 FGF20 FGF23 FGF4 FGF5 FGF6 FGF7 FGF8 FGF9 FGFR1 FGFR2 FGFR3 FGFR4 FGG FGR FLRT1 FLRT2 FLRT3 FLT3 FLT3LG FLT4 FN1 FOLH1 FRZB FST FSTL1 FSTL3 FTCD FUT3 FUT5 FYN GAPDH GAS1 GCG GCKR GDF11 GDF15 GDF2 GDF5 GDF9 GDI2 GDNF GFAP GFRA1 GFRA2 GFRA3 GH1 GHR GHRL GNLY GNS GOT1 GP1BA GP6 GPC2 GPC3 GPC5 GPC6 GPD1 GPI GPNMB GPT GRAP2 GRB2 GREM1 GRK2 GRN GRP GSN GSTA3 GSTP1 GZMA GZMB GZMH H1-2 H2AC25 H2AZ1 H2BC21 H3C1 HAAO HAMP HAPLN1 HAT1 HAVCR2 HBEGF HCK HDAC8 HDGFL2 HEMK2 HGF HGFAC HHLA2 HIBADH HIF1A HINT1 HIPK3 HJV HK1 HK2 HMGB1 HMGCR HMGN1 HMOX2 HNRNPA2B1 HNRNPAB HNRNPK HP HPGD HPX HRG HS6ST1 HSD17B1 HSD17B10 HSP90AB1 HSPA1A HSPA8 HSPB1 HSPD1 HTRA2 IBSP ICAM1 ICAM2 ICAM3 ICAM5 ICOS ICOSLG IDE IDS IDUA IFNA10 IFNA2 IFNA7 IFNAR1 IFNB1 IFNG IFNGR1 IFNGR2 IFNL1 IFNL2 IGF1 IGF1R IGF2R IGFBP1 IGFBP2 IGFBP3 IGFBP4 IGFBP5 IGFBP6 IGFBP7 IL10 IL10RA IL10RB IL11 IL12RB1 IL12RB2 IL13 IL13RA1 IL15RA IL16 IL17A IL17B IL17D IL17F IL17RA IL17RB IL17RC IL17RD IL18BP IL18R1 IL18RAP IL19 IL1A IL1B IL1R1 IL1R2 IL1RAP IL1RAPL2 IL1RN IL2 IL20 IL20RA IL22 IL22RA1 IL22RA2 IL23R IL24 IL25 IL27RA IL2RA IL2RG IL3 IL33R IL34 IL36A IL36B IL36R IL37 IL3RA IL4 IL4R IL5 IL5RA IL6 IL6R IL6ST IL7 IL7R IL9 IMPDH1 IMPDH2 ING1 INHBA INS INSR IRF1 ISG15 ISLR2 ITIH4 JAG1 JAG2 JAK2 JAM2 JAM3 JAML JUN KAT6A KDR KEAP1 KIF23 KIR2DL4 KIR3DL2 KIR3DS1 KIRREL3 KIT KLK11 KLK12 KLK13 KLK14 KLK3 KLK4 KLK5 KLK6 KLK7 KLK8 KLKB1 KLRF1 KLRK1 KNG1 KPNA2 KPNB1 KRAS KREMEN2 KRT18 KYNU L1CAM LAG3 LAYN LBP LCK LCMT1 LCN2 LCORL LDHB LDLR LEP LEPR LGALS2 LGALS3 LGALS3BP LGALS4 LGALS7 LGALS8 LGALS9 LGMN LIFR LILRB1 LILRB2 LIN7B LMAN2 LMNB1 LPO LRIG3 LRP1 LRP1B LRP8 LRPAP1 LRRK2 LRRTM1 LRRTM3 LSAMP LTA LTA4H LTBP4 LTBR LTF LUM LY86 LY9 LYN LYPD3 LYVE1 LYZ MAP2K1 MAP2K2 MAP2K3 MAP2K4 MAPK1 MAPK11 MAPK12 MAPK13 MAPK14 MAPK3 MAPK8 MAPK9 MAPKAPK2 MAPKAPK3 MAPKAPK5 MAPT MASP1 MATK MATN2 MATN3 MB MBD4 MBL2 MCL1 MDH1 MDK MDM2 MED1 MEPE MET METAP1 METAP2 MFGE8 MFRP MIA MICA MICB MIF MMEL1 MMP1 MMP10 MMP12 MMP13 MMP14 MMP16 MMP17 MMP2 MMP3 MMP7 MMP8 MMP9 MPL MPO MRC1 MRC2 MSLN MSN MSR1 MST1 MST1R MSTN MUC1 MYBPC1 MYC NAAA NACA NAGK NAMPT NANOG NAPA NBL1 NCAM1 NCK1 NCR1 NCR2 NCR3 NEGR1 NGF NID1 NID2 NLGN4X NME1 NME2 NMT1 NOG NOTCH1 NOTCH2 NOTCH3 NPPA NPPB NR1D1 NR3C1 NRCAM NRG1 NRG4 NRP1 NRXN1 NRXN3 NSFL1C NTF3 NTF4 NTN1 NTN4 NTRK1 NTRK2 NTRK3 NUDCD3 NXPH1 OAS1 OCIAD1 OLFM4 OLR1 OMD OPCML OSM P4HB PA2G4 PAFAH1B2 PAK3 PAK5 PAK6 PAPPA PARK7 PCNA PCSK7 PCSK9 PDCD1LG2 PDE11A PDE1A PDE2A PDE3A PDE4D PDE5A PDE7A PDE9A PDGFA PDGFB PDGFC PDGFRA PDGFRB PDIA3 PDK1 PDPK1 PDXK PDXP PEBP1 PECAM1 PES1 PEX5 PF4 PFDN5 PGAM1 PGD PGF PGK1 PGLYRP1 PGM1 PI3 PIANP PIAS4 PIGR PIK3CG PIM1 PKM PLA2G10 PLA2G1B PLA2G2A PLA2G2E PLA2G5 PLA2G7 PLAT PLAU PLAUR PLCG1 PLG PLK1 PLXNB2 PLXNC1 POMC PON1 POR POSTN PPA1 PPBP PPIA PPIB PPID PPIE PPIF PPP3R1 PPY PRDX1 PRDX5 PRDX6 PRKACA PRKCA PRKCB PRKCD PRKCG PRKCI PRKCQ PRKCZ PRL PRLR PROC PROK1 PROS1 PRSS1 PRSS2 PRSS22 PRSS27 PRSS3 PRTN3 PSMA1 PSMA2 PSMA6 PSMD7 PSME1 PSME3 PSPN PTEN PTGS2 PTH PTHLH PTK2 PTK6 PTN PTPN1 PTPN11 PTPN2 PTPN6 PYY RAC1 RAC3 RAD51 RAN RARRES2 RASA1 RB1 RBM39 RBP4 REG1A REG4 RELT REN RET RETN RGMA RGMB RNASEH1 RNF43 ROBO2 ROBO3 ROR1 RPS27A RPS3 RPS3A RPS6KA3 RPS6KA5 RPS7 RPSA RSPO2 RSPO3 RSPO4 RTN4 RTN4R RXFP1 S100A12 S100A4 S100A6 S100A7 S100A9 SAA1 SBDS SCARB2 SCARF1 SCARF2 SCGB2A1 SCT SECTM1 SELE SELL SELP SEMA3A SEMA3E SEMA5A SEMA6A SEMA6B SERPINA1 SERPINA10 SERPINA3 SERPINA4 SERPINA5 SERPINA6 SERPINA7 SERPINC1 SERPIND1 SERPINE1 SERPINE2 SERPINF1 SERPINF2 SERPING1 SET SEZ6L2 SFN SFRP1 SFTPD SGTA SH2D1A SHBG SHC1 SHH SIGLEC1 SIGLEC14 SIGLEC6 SIGLEC7 SIGLEC9 SIRPA SIRT2 SKP1 SLAMF6 SLAMF7 SLC25A18 SLITRK1 SLITRK5 SLPI SMAD2 SMAD3 SMOC1 SMPDL3A SNAP25 SNCA SNRPF SNX4 SOD1 SOD2 SOD3 SORCS2 SOST SPARC SPARCL1 SPHK1 SPHK2 SPINT1 SPINT2 SPOCK1 SPOCK2 SPON1 SPP1 SPTAN1 SRC SSRP1 SST STAB2 STAT1 STAT3 STAT6 STC1 STIP1 STK16 STK17B STUB1 STX1A SUMO3 SYNCRIP TACSTD2 TAGLN2 TBK1 TBP TEC TEK TF TFF1 TFF2 TFF3 TFPI TG TGFB1 TGFB2 TGFB3 TGFBI TGFBR2 TGFBR3 TGM3 THBS1 THBS2 THBS4 THPO TIE1 TIMP1 TIMP2 TIMP3 TK1 TKT TLR2 TLR4 TMPRSS15 TNC TNF TNFAIP6 TNFRSF10A TNFRSF10B TNFRSF10D TNFRSF11A TNFRSF11B TNFRSF12A TNFRSF13B TNFRSF13C TNFRSF14 TNFRSF17 TNFRSF18 TNFRSF19 TNFRSF1A TNFRSF1B TNFRSF21 TNFRSF25 TNFRSF4 TNFRSF6B TNFRSF8 TNFRSF9 TNFSF11 TNFSF12 TNFSF13B TNFSF14 TNFSF15 TNFSF18 TNFSF4 TNFSF8 TNFSF9 TNNI2 TNNI3 TNNT2 TOP1 TP53 TPI1 TPM1 TPM2 TPM4 TPO TPSB2 TPSG1 TPT1 TSLP TXNDC12 TYK2 TYMS TYRO3 UBB UBC UBE2G2 UBE2I UBE2L3 UBE2N UCHL1 UFC1 UFM1 ULBP1 ULBP2 ULBP3 UNC5C UNC5D USP25 VAV1 VCAM1 VEGFA VEGFC VEGFD VIP VSIR VTA1 VTN VWF WFIKKN1 WFIKKN2 WIF1 WNK3 WNT7A XCL1 XPNPEP1 XRCC6 YES1 YWHAB YWHAE YWHAQ YWHAZ ZAP70 ZNRF3

Column: as9-3-e167-s003.xlsx-GPL23119_platform_table_singleg-SingleGene
Genes (1257): A2M ABL1 ABL2 ACAN ACE2 ACP1 ACP5 ACVR1B ACVRL1 ACY1 ADAM12 ADAM9 ADAMTS1 ADAMTS13 ADAMTS15 ADAMTS4 ADAMTS5 ADCYAP1 ADGRE2 ADGRG5 ADIPOQ ADM ADSL AFM AFP AGER AGR2 AGRP AGT AHSG AIF1 AIMP1 AIP AK1 AKR1A1 AKR7A2 AKT1 AKT2 ALB ALCAM ALDOA ALPL AMH AMIGO2 AMN ANG ANGPT1 ANGPT2 ANGPT4 ANGPTL3 ANGPTL4 ANK2 ANP32B ANXA1 ANXA2 ANXA5 ANXA6 APCS APOA1 APOB APOD APOE APOL1 APOM APP AREG ARG1 ARID3A ARPP19 ARSA ARSB ARTN ASAH2 ASGR1 ATP5F1B ATP5PO AURKA AURKB AZU1 B2M BAD BCAM BCAN BCAR3 BCL2 BCL2A1 BCL2L1 BCL2L2 BCL6 BDNF BGLAP BGN BID BIRC3 BIRC5 BIRC7 BMP1 BMP10 BMP6 BMP7 BMPER BMPR1A BMPR2 BMX BOC BPI BRF1 BSG BST1 BTC BTK C1QA C1QBP C1R C1S C2 C3 C4A C4B C5 C6 C7 C8A C9 CA1 CA10 CA13 CA2 CA3 CA4 CA6 CA7 CA9 CADM1 CADM3 CALR CAMK1 CAMK1D CAMK2A CAMK2B CAMK2D CAMKK1 CAPG CAPN1 CASP10 CASP2 CASP3 CAST CAT CBX5 CCDC80 CCL1 CCL11 CCL13 CCL14 CCL15 CCL16 CCL17 CCL18 CCL19 CCL2 CCL20 CCL21 CCL22 CCL23 CCL24 CCL25 CCL26 CCL27 CCL28 CCL3 CCL3L1 CCL4L1 CCL5 CCL7 CCL8 CCN2 CCN4 CCN6 CCNB1 CD109 CD163 CD177 CD200 CD200R1 CD207 CD209 CD22 CD226 CD244 CD27 CD274 CD300C CD33 CD36 CD38 CD4 CD40LG CD47 CD48 CD55 CD59 CD5L CD63 CD70 CD80 CD83 CD84 CD86 CD93 CDC37 CDC42BPB CDH1 CDH12 CDH15 CDH2 CDH3 CDH5 CDH6 CDK2 CDK5 CDK8 CDKN1B CDNF CDON CEBPB CFB CFC1 CFD CFH CFHR5 CFI CFL1 CFP CHEK1 CHEK2 CHGA CHI3L1 CHIT1 CHKB CHL1 CHRDL1 CHST15 CHST2 CHST6 CKAP2 CKB CKM CLC CLEC11A CLEC1B CLEC4M CLEC7A CLIC1 CLU CMA1 CMPK1 CNDP1 CNDP2 CNTF CNTFR CNTN1 CNTN2 CNTN4 CNTN5 COL18A1 COL23A1 COL8A1 COLEC11 COLEC12 COMMD7 COTL1 CPB2 CPE CPNE1 CRELD1 CRIPTO CRISP3 CRK CRLF1 CRLF2 CRP CRTAM CRYZL1 CSF1 CSF1R CSF2 CSF3 CSF3R CSH1 CSK CSNK2A1 CSNK2A2 CSRP3 CST1 CST2 CST3 CST4 CST5 CST6 CST7 CTF1 CTLA4 CTSA CTSB CTSC CTSD CTSE CTSF CTSG CTSH CTSS CTSV CTSZ CX3CL1 CXCL1 CXCL10 CXCL11 CXCL12 CXCL13 CXCL16 CXCL3 CXCL5 CXCL6 CXCL8 CXCL9 CYCS CYP3A4 DAPK2 DBNL DCN DCTN2 DCTPP1 DDC DDR1 DDR2 DDX19B DHH DIABLO DKK1 DKK3 DKK4 DKKL1 DLL1 DLL4 DNAJB1 DNAJC19 DPP7 DPT DSC2 DSC3 DSCAM DSG1 DSG2 DUSP3 DYNLL1 DYNLRB1 DYRK3 ECE1 ECM1 EDA EDA2R EDAR EEF1B2 EFEMP1 EFNA2 EFNA3 EFNA4 EFNA5 EFNB1 EFNB2 EFNB3 EGF EGFR EHMT2 EIF4A3 EIF4EBP2 EIF4G2 EIF4H EIF5 EIF5A ELANE ENG ENO1 ENO2 ENPP7 ENTPD1 ENTPD3 ENTPD5 EPB41 EPHA1 EPHA10 EPHA2 EPHA3 EPHA5 EPHB2 EPHB4 EPHB6 EPO EPOR EPS15L1 ERAP1 ERBB2 ERBB3 ERBB4 EREG ERP29 ESAM ESD ESM1 ESR1 ETHE1 F10 F11 F2 F3 F5 F7 F9 FABP1 FABP3 FABP5 FAM107A FAM107B FAM3B FAM3D FAP FAS FASLG FCAR FCER2 FCGR1A FCGR2A FCGR2B FCGR3B FCN1 FCN2 FCN3 FCRL3 FER FETUB FGA FGF1 FGF10 FGF12 FGF16 FGF17 FGF18 FGF19 FGF2 FGF20 FGF23 FGF4 FGF5 FGF6 FGF7 FGF8 FGF9 FGFR1 FGFR2 FGFR3 FGFR4 FGG FGR FLRT1 FLRT2 FLRT3 FLT3 FLT3LG FLT4 FN1 FOLH1 FRZB FSHB FST FSTL1 FSTL3 FTCD FTH1 FUT3 FUT5 FYN GAPDH GAS1 GCG GCKR GDF11 GDF15 GDF2 GDF5 GDF9 GDI2 GDNF GFAP GFRA1 GFRA2 GFRA3 GH1 GHR GHRL GNLY GNS GOT1 GP1BA GP6 GPC2 GPC3 GPC5 GPC6 GPD1 GPI GPNMB GPT GRAP2 GRB2 GREM1 GRK2 GRN GRP GSK3A GSN GSTA3 GSTP1 GZMA GZMB GZMH H1-2 H2AC25 H2AZ1 H2BC21 H3C1 HAAO HAMP HAPLN1 HAT1 HAVCR2 HBA1 HBEGF HCK HDAC8 HDGFL2 HEMK2 HGF HGFAC HHLA2 HIBADH HIF1A HINT1 HIPK3 HJV HK1 HK2 HMGB1 HMGCR HMGN1 HMOX2 HNRNPA2B1 HNRNPAB HNRNPK HP HPGD HPX HRG HS6ST1 HSD17B1 HSD17B10 HSP90AA1 HSP90AB1 HSPA1A HSPA8 HSPB1 HSPD1 HTRA2 IBSP ICAM1 ICAM2 ICAM3 ICAM5 ICOS ICOSLG IDE IDS IDUA IFNA10 IFNA2 IFNA7 IFNAR1 IFNB1 IFNG IFNGR1 IFNGR2 IFNL1 IFNL2 IGF1 IGF1R IGF2R IGFBP1 IGFBP2 IGFBP3 IGFBP4 IGFBP5 IGFBP6 IGFBP7 IL10 IL10RA IL10RB IL11 IL12A IL12RB1 IL12RB2 IL13 IL13RA1 IL15RA IL16 IL17A IL17B IL17D IL17F IL17RA IL17RB IL17RC IL17RD IL18BP IL18R1 IL18RAP IL19 IL1A IL1B IL1R1 IL1R2 IL1RAP IL1RAPL2 IL1RN IL2 IL20 IL20RA IL22 IL22RA1 IL22RA2 IL23A IL23R IL24 IL25 IL27 IL27RA IL2RA IL2RG IL3 IL33R IL34 IL36A IL36B IL36R IL37 IL3RA IL4 IL4R IL5 IL5RA IL6 IL6R IL6ST IL7 IL7R IL9 IMPDH1 IMPDH2 ING1 INHBA INS INSR IRF1 ISG15 ISLR2 ITGA1 ITGA2B ITGAV ITIH4 JAG1 JAG2 JAK2 JAM2 JAM3 JAML JUN KAT6A KDR KEAP1 KIF23 KIR2DL4 KIR3DL2 KIR3DS1 KIRREL3 KIT KLK11 KLK12 KLK13 KLK14 KLK3 KLK4 KLK5 KLK6 KLK7 KLK8 KLKB1 KLRF1 KLRK1 KNG1 KPNA2 KPNB1 KRAS KREMEN2 KRT18 KYNU L1CAM LAG3 LAMA1 LAYN LBP LCK LCMT1 LCN2 LCORL LDHB LDLR LEP LEPR LGALS2 LGALS3 LGALS3BP LGALS4 LGALS7 LGALS8 LGALS9 LGMN LHB LIFR LILRB1 LILRB2 LIN7B LMAN2 LMNB1 LPO LRIG3 LRP1 LRP1B LRP8 LRPAP1 LRRK2 LRRTM1 LRRTM3 LSAMP LTA LTA4H LTBP4 LTBR LTF LUM LY86 LY9 LYN LYPD3 LYVE1 LYZ MAP2K1 MAP2K2 MAP2K3 MAP2K4 MAP3K7 MAPK1 MAPK11 MAPK12 MAPK13 MAPK14 MAPK3 MAPK8 MAPK9 MAPKAPK2 MAPKAPK3 MAPKAPK5 MAPT MASP1 MATK MATN2 MATN3 MB MBD4 MBL2 MCL1 MDH1 MDK MDM2 MED1 MEPE MET METAP1 METAP2 MFGE8 MFRP MIA MICA MICB MIF MMEL1 MMP1 MMP10 MMP12 MMP13 MMP14 MMP16 MMP17 MMP2 MMP3 MMP7 MMP8 MMP9 MPL MPO MRC1 MRC2 MSLN MSN MSR1 MST1 MST1R MSTN MUC1 MYBPC1 MYC NAAA NACA NAGK NAMPT NANOG NAPA NBL1 NCAM1 NCK1 NCR1 NCR2 NCR3 NEGR1 NGF NID1 NID2 NLGN4X NME1 NME2 NMT1 NOG NOTCH1 NOTCH2 NOTCH3 NPPA NPPB NR1D1 NR3C1 NRCAM NRG1 NRG4 NRP1 NRXN1 NRXN3 NSFL1C NTF3 NTF4 NTN1 NTN4 NTRK1 NTRK2 NTRK3 NUDCD3 NXPH1 OAS1 OCIAD1 OLFM4 OLR1 OMD OPCML OSM P4HB PA2G4 PAFAH1B2 PAK3 PAK5 PAK6 PAPPA PARK7 PCNA PCSK7 PCSK9 PDCD1LG2 PDE11A PDE1A PDE2A PDE3A PDE4D PDE5A PDE7A PDE9A PDGFA PDGFB PDGFC PDGFRA PDGFRB PDIA3 PDK1 PDPK1 PDXK PDXP PEBP1 PECAM1 PES1 PEX5 PF4 PFDN5 PGAM1 PGD PGF PGK1 PGLYRP1 PGM1 PI3 PIANP PIAS4 PIGR PIK3CA PIK3CG PIM1 PKM PLA2G10 PLA2G1B PLA2G2A PLA2G2E PLA2G5 PLA2G7 PLAT PLAU PLAUR PLCG1 PLG PLK1 PLXNB2 PLXNC1 POLR3F POMC PON1 POR POSTN PPA1 PPBP PPIA PPIB PPID PPIE PPIF PPP3CA PPP3R1 PPY PRDX1 PRDX5 PRDX6 PRKAA1 PRKAA2 PRKACA PRKCA PRKCB PRKCD PRKCG PRKCI PRKCQ PRKCZ PRL PRLR PROC PROK1 PROS1 PRSS1 PRSS2 PRSS22 PRSS27 PRSS3 PRTN3 PSMA1 PSMA2 PSMA6 PSMD7 PSME1 PSME3 PSPN PTEN PTGS2 PTH PTHLH PTK2 PTK6 PTN PTPN1 PTPN11 PTPN2 PTPN6 PYY RAC1 RAC3 RAD51 RAN RARRES2 RASA1 RB1 RBM39 RBP4 REG1A REG4 RELT REN RET RETN RGMA RGMB RNASEH1 RNF43 ROBO2 ROBO3 ROR1 RPS27A RPS3 RPS3A RPS6KA3 RPS6KA5 RPS7 RPSA RSPO2 RSPO3 RSPO4 RTN4 RTN4R RXFP1 S100A12 S100A4 S100A6 S100A7 S100A9 SAA1 SBDS SCARB2 SCARF1 SCARF2 SCGB2A1 SCT SECTM1 SELE SELL SELP SEMA3A SEMA3E SEMA5A SEMA6A SEMA6B SERPINA1 SERPINA10 SERPINA3 SERPINA4 SERPINA5 SERPINA6 SERPINA7 SERPINC1 SERPIND1 SERPINE1 SERPINE2 SERPINF1 SERPINF2 SERPING1 SET SEZ6L2 SFN SFRP1 SFTPD SGTA SH2D1A SHBG SHC1 SHH SIGLEC1 SIGLEC14 SIGLEC6 SIGLEC7 SIGLEC9 SIRPA SIRT2 SKP1 SLAMF6 SLAMF7 SLC25A18 SLITRK1 SLITRK5 SLPI SMAD2 SMAD3 SMOC1 SMPDL3A SNAP25 SNCA SNRPF SNX4 SOD1 SOD2 SOD3 SORCS2 SOST SPARC SPARCL1 SPHK1 SPHK2 SPINT1 SPINT2 SPOCK1 SPOCK2 SPON1 SPP1 SPTAN1 SRC SSRP1 SST STAB2 STAT1 STAT3 STAT6 STC1 STIP1 STK16 STK17B STUB1 STX1A SUMO3 SYNCRIP TACSTD2 TAGLN2 TBK1 TBP TEC TEK TF TFF1 TFF2 TFF3 TFPI TG TGFB1 TGFB2 TGFB3 TGFBI TGFBR2 TGFBR3 TGM3 THBS1 THBS2 THBS4 THPO TIE1 TIMP1 TIMP2 TIMP3 TK1 TKT TLR2 TLR4 TMPRSS15 TNC TNF TNFAIP6 TNFRSF10A TNFRSF10B TNFRSF10D TNFRSF11A TNFRSF11B TNFRSF12A TNFRSF13B TNFRSF13C TNFRSF14 TNFRSF17 TNFRSF18 TNFRSF19 TNFRSF1A TNFRSF1B TNFRSF21 TNFRSF25 TNFRSF4 TNFRSF6B TNFRSF8 TNFRSF9 TNFSF11 TNFSF12 TNFSF13B TNFSF14 TNFSF15 TNFSF18 TNFSF4 TNFSF8 TNFSF9 TNNI2 TNNI3 TNNT2 TOP1 TP53 TPI1 TPM1 TPM2 TPM4 TPO TPSB2 TPSG1 TPT1 TSLP TXNDC12 TYK2 TYMS TYRO3 UBB UBC UBE2G2 UBE2I UBE2L3 UBE2N UCHL1 UFC1 UFM1 ULBP1 ULBP2 ULBP3 UNC5C UNC5D USP25 VAV1 VCAM1 VEGFA VEGFC VEGFD VIP VSIR VTA1 VTN VWF WFIKKN1 WFIKKN2 WIF1 WNK3 WNT7A XCL1 XPNPEP1 XRCC6 YES1 YWHAB YWHAE YWHAQ YWHAZ ZAP70 ZNRF3
